Paper: PMC11977094
Source: Rummagene, which extracts columns of genes from supplementary tables. Genes are given as human symbols even where the study used another organism, and not in the table's order.

Column: 18_2025_5684_MOESM2_ESM.docx-1-Gene_symbol
Genes (14): BGLAP, CBL, CCNA2, CCND1, CCNH, CEBPA, FABP4, GAPDH, LMO7, PPARG, RUNX2, SPP1, STX12, TCEAL1
